Gene lists read by software from the paper's tables and supplementary files (Rummagene). Names were converted to human gene symbols, whatever the organism studied; row order is not kept.

Genes (1892): AASDHPPT, ABCA6, ABCB9, ABHD13, ABHD14B, ABHD15, ABHD17B, ABI2, ABI3, ABTB2, ACAD11, ACAD9, ACADSB, ACAT2, ACD, ACKR3, ACOT2, ACOT7, ACTR1B, ACTR3B, ACYP1, ADARB2, ADAT2, ADGRE5, ADGRG5, ADK, ADM5, ADPRM, ADPRS, ADRM1, AEBP1, AFF1, AGMAT, AGPAT3, AGPAT4, AGPS, AGRN, AHCYL1, AIFM1, AIM2, AIMP2, AKAP1, AKAP13, AKAP7, AKAP8, AKIRIN2, AKR1A1, AKR7A2, ALAS1, ALDH2, ALDOA, ALKBH7, ALMS1, ALS2, ALYREF, ANAPC16, ANAPC4, ANG, ANGEL1, ANGPTL6, ANKRD10, ANKRD17, ANKRD28, ANKRD29, ANKZF1, ANXA2R, ANXA4, ANXA7, AP1B1, AP1M1, AP1S1, AP2B1, AP4B1, APEX2, APOL2, APP, APPBP2, APTX, AQP9, ARAP1, ARHGAP17, ARHGAP30, ARHGAP31, ARHGAP33, ARHGAP9, ARHGDIB, ARHGEF1, ARHGEF17, ARHGEF6, ARHGEF7, ARIH1, ARL2, ARL5B, ARMCX3, ARRB1, ARRB2, ARRDC1, ARRDC2, ARV1, ASAH1, ASAH2B, ASF1A, ASPHD2, ASPM, ATAD2, ATF3, ATG14, ATG16L2, ATG4A, ATG9A, ATMIN, ATOSA, ATOX1, ATP10D, ATP11C, ATP1A1, ATP1B1, ATP2C1, ATP5F1E, ATP5IF1, ATP5ME, ATP5MG, ATP5MJ, ATP5PF, ATP6V0A1, ATP6V1C1, ATPAF1, ATPSCKMT, ATR, AUP1, AURKA, AZIN1, B3GALT6, B4GAT1, BANP, BCAR1, BCAT1, BCCIP, BCL2L15, BCL7C, BCO1, BCOR, BEND4, BEST1, BET1, BHLHE22, BID, BLCAP, BLK, BLOC1S2, BLOC1S6, BLVRB, BMAL2, BMS1, BORCS6, BPNT1, BPNT2, BPTF, BRD3OS, BRIX1, BTBD2, BTBD3, BTG3, BTLA, BTN2A1, BTN3A1, BTN3A3, BUB3, BYSL, BZW1, C11orf68, C12orf57, C12orf60, C18orf54, C19orf44, C19orf53, C1GALT1C1, C1QBP, C1orf174, C1orf35, C21orf58, C2orf69, C2orf92, C3orf18, CA2, CAB39, CACNB3, CAD, CALCOCO1, CALCOCO2, CAMK2D, CAMK2G, CAMKK2, CAPN2, CAPS, CARD14, CARMIL1, CASP7, CAST, CAT, CBFA2T2, CBL, CBX5, CBX7, CCDC107, CCDC110, CCDC14, CCDC142, CCDC167, CCDC18, CCDC198, CCDC24, CCDC28B, CCDC85B, CCDC88B, CCDC88C, CCNA2, CCND1, CCND3, CCNE1, CCNI2, CCNL1, CCNT1, CCNYL1, CCR7, CCRL2, CCT4, CCT5, CD164, CD244, CD274, CD300A, CD37, CD38, CD40, CD46, CD52, CD74, CD79B, CD82, CD83, CD96, CDC16, CDC25B, CDC25C, CDC42BPA, CDC42EP2, CDC42EP4, CDC42SE2, CDC50A, CDC6, CDCA3, CDCA5, CDK10, CDK13, CDK17, CDK2, CDK5R1, CDK5RAP3, CDKN1A, CDKN2C, CDKN2D, CDKN3, CDT1, CEMIP2, CENPP, CENPQ, CENPV, CENPW, CENPX, CEP135, CEP55, CERT1, CFAP68, CFAP73, CHAC2, CHD1, CHD6, CHIC1, CHL1, CHLSN, CHMP2A, CHMP4B, CHSY1, CIAO2A, CIITA, CILK1, CISH, CKAP2, CKLF, CLCN6, CLCN7, CLDN15, CLDN20, CLEC2D, CLIP2, CLK4, CLSTN1, CLTB, CLUL1, CLYBL, CMPK2, CNKSR3, CNN3, CNNM4, CNST, COA3, COA7, COG2, COG7, COLQ, COMMD1, COMMD10, COMMD4, COMMD8, COPG1, COPRS, COQ3, COQ8B, CORO1B, CORO6, COX14, COX20, COX6B1, CPEB3, CPM, CPSF1, CPXM1, CRB3, CRIM1, CRYBG3, CSE1L, CSNK1D, CSNK1E, CSNK2A3, CSRNP1, CSTF1, CSTF2, CTC1, CTIF, CTNNAL1, CTR9, CTTN, CUEDC2, CUL4A, CWC22, CXorf38, CYB5R3, CYBC1, CYP2R1, CYP2U1, CYRIB, CYS1, CYTH2, CZIB, DAZAP2, DBF4, DBF4B, DBNDD1, DBNL, DCLRE1B, DCPH1, DCTN1, DDB1, DDB2, DDHD2, DDI2, DDX17, DDX28, DDX42, DDX60, DDX60L, DELE1, DENND1B, DEPDC1B, DESI2, DFFA, DGKE, DHRS12, DHRS7B, DHX29, DHX34, DHX37, DHX57, DHX58, DIAPH3, DIP2A, DLAT, DLGAP4, DLGAP5, DMAC1, DMPK, DNAH1, DNAJB5, DNAJC15, DNAJC17, DNAJC18, DNAJC2, DNHD1, DOCK11, DPAGT1, DPH2, DPM1, DPM3, DR1, DRC4, DTNBP1, DTX3, DUSP10, DUT, DYNC1LI2, DYNC2I1, DYRK1B, DZANK1, E2F2, E4F1, EAF2, EBF1, EBI3, EBP, ECHDC1, ECI2, EDRF1, EED, EIF1AX, EIF2AK1, EIF2AK2, EIF2B3, EIF2S2, EIF3J, EIF3M, EIF4G1, EIF4G2, EIF5, EIF5B, EIF6, ELF1, ELF4, ELP6, EMC2, EMC8, EME2, EMG1, EMID1, EMILIN2, EML2, ENDOD1, ENDOG, ENO3, EOGT, EP300, EPB41, EPB41L5, EPDR1, EPG5, EPSTI1, ERAL1, ERCC5, ERCC6L, ERI3, ERICH1, ERLEC1, ERO1B, ESAM, ESCO1, ESCO2, ETFB, ETNK1, ETV3, ETV4, EVA1B, EVI2A, EXO5, EXOC8, EXOSC2, EXOSC3, EZH1, EZH2, F12, F13A1, F2RL3, FAABTP, FAAP20, FAF2, FAIM, FAM107B, FAM114A2, FAM167A, FAM168A, FAM174B, FAM193B, FAM199X, FAM217B, FAM221A, FANCB, FANCE, FANCG, FAR2, FARS2, FASTKD2, FBL, FBLN5, FBN1, FBXO10, FBXO11, FBXO30, FBXO5, FBXW7, FBXW9, FCHO1, FCMR, FCRLB, FEM1C, FGD2, FGD3, FGF11, FGFR4, FGL2, FHIP2A, FHIP2B, FIG4, FIP1L1, FKBP3, FKBP4, FLI1, FLNA, FNDC3B, FOXK1, FOXK2, FOXRED2, FSAF1, FSCN1, FTSJ1, FUNDC1, FUOM, FUT4, FXN, FXYD2, FZD1, FZD5, GADD45B, GAK, GALK1, GALK2, GALNT10, GALT, GAPT, GAR1, GATA3, GATAD2A, GATB, GBP1, GBP3, GCC1, GCHFR, GCNT1, GDI1, GEMIN6, GFPT1, GGA1, GGA3, GGCX, GGH, GHITM, GIMAP1, GLDC, GLRX2, GLRX3, GLT8D1, GMFG, GMNN, GMPR, GMPR2, GNA15, GNAI3, GNAL, GNPNAT1, GOLGA1, GOLT1B, GOPC, GOSR2, GP1BA, GPATCH8, GPBP1, GPI, GPN2, GPR108, GPR155, GPR180, GPR68, GPS1, GRAMD1A, GRIPAP1, GRK5, GRN, GRWD1, GSAP, GSE1, GSN, GSPT2, GSS, GSTP1, GSTZ1, GTF2F2, GTF3C4, GTPBP4, GUCY1B1, H1-2, H2AZ2, HAAO, HACD3, HAUS8, HBEGF, HDAC1, HDDC2, HDDC3, HEATR3, HELZ2, HENMT1, HERC6, HERPUD1, HERPUD2, HES1, HES6, HEXB, HEXIM2, HEY1, HGD, HGS, HIGD2A, HINFP, HIPK2, HIVEP1, HJURP, HMBOX1, HMCES, HMGB1, HMGB2, HMMR, HNRNPA2B1, HNRNPC, HNRNPF, HNRNPH1, HNRNPH2, HNRNPH3, HNRNPM, HNRNPU, HNRNPUL2, HOMEZ, HOOK1, HOXB2, HPCAL1, HPS1, HPS4, HS1BP3, HSD11B1L, HSD17B10, HSD17B14, HSD17B4, HSH2D, HSPA13, HSPA4, HSPD1, HSPH1, HTATSF1, HUWE1, HYLS1, IDH2, IDH3B, IDS, IER5, IFFO1, IFFO2, IFI44, IFI44L, IFIH1, IFIT2, IFIT3, IFIT5, IFITM2, IFT20, IGHMBP2, IGIP, IKZF1, IKZF2, IKZF3, IL10RA, IL10RB, IL15, IL15RA, IL18BP, IL1RAP, IL2RB, ILF3, ILRUN, IMP4, ING3, ING4, INKA2, INO80, INO80D, INPP5A, INPP5B, INPP5E, INTS13, INTS14, INTS6, IP6K1, IQCC, IQCK, IQSEC1, IQUB, IRAK2, IRAK3, IRF2, IRF2BPL, IRS1, ISOC1, ISYNA1, ITGAE, ITGAL, ITM2A, ITPR2, ITPRID2, ITPRIP, IZUMO4, JDP2, JMJD7-PLA2G4B, JMY, KAT2A, KAT6A, KAT6B, KAT8, KCNIP4, KCNK6, KCNN4, KCTD5, KDM4B, KDM6B, KDSR, KIAA1217, KIF11, KIF18A, KIF18B, KIF21B, KIF2C, KIF3B, KIF5B, KLF10, KLF6, KLHDC3, KLHL17, KMT2C, KRCC1, KYAT1, KYAT3, KYNU, LAMP2, LAMTOR1, LAMTOR2, LAMTOR3, LAMTOR4, LAPTM5, LARP7, LAT2, LAX1, LCLAT1, LEO1, LETMD1, LFNG, LGALSL, LIG3, LITAF, LMTK3, LNPEP, LNX2, LONP1, LPAR2, LPAR3, LRCH1, LRFN1, LRP2BP, LRRC20, LRRC40, LRRC75B, LRRC8A, LRSAM1, LRTOMT, LSM10, LSM3, LSM4, LSM5, LSM6, LSM8, LTN1, LUC7L, LUC7L3, LY86, LY9, LYAR, LYPD5, LYRM4, LYRM7, LYSMD2, MACO1, MAD1L1, MADD, MAGED1, MALT1, MAN1A1, MANEA, MAP1S, MAP2K2, MAP3K1, MAP3K13, MAP3K2, MAP3K20, MAP3K3, MAPK8IP3, MAPKAP1, MARCHF3, MARCHF9, MARCKSL1, MARK3, MAST3, MAVS, MAX, MBD5, MBLAC1, MBNL2, MBNL3, MBTPS2, MCL1, MCM10, MCM3, MCM4, MCM7, MCMBP, MCOLN1, MCTP1, MCTP2, MCU, MDFIC, MDGA1, MEA1, MECP2, MECR, MED21, MED7, MED8, MEF2A, MEGF8, MEGF9, MEI1, MELTF, METTL13, METTL4, METTL8, MFAP1, MFHAS1, MFN2, MFSD8, MGAT2, MGAT3, MIA3, MICAL1, MID1IP1, MIDEAS, MIF4GD, MINAR1, MIPEP, MIS18A, MKNK2, MLF2, MLST8, MLX, MMAB, MMD, MMGT1, MMP15, MND1, MNX1, MOB2, MOB3A, MORF4L1, MPHOSPH10, MPLKIP, MRFAP1L1, MRM2, MRM3, MRPL11, MRPL13, MRPL14, MRPL15, MRPL16, MRPL17, MRPL18, MRPL19, MRPL20, MRPL21, MRPL22, MRPL24, MRPL27, MRPL3, MRPL34, MRPL35, MRPL40, MRPL46, MRPL47, MRPL58, MRPS12, MRPS15, MRPS2, MRPS27, MRPS31, MRPS34, MRPS6, MRPS9, MSH2, MSI2, MSL3, MSMO1, MSRB1, MSS51, MSX1, MTA2, MTCH2, MTERF3, MTF1, MTIF2, MTLN, MTMR11, MTTP, MVP, MYH9, MYO18A, MYO6, MYO9A, N4BP1, N4BP2L1, NAA10, NAA30, NAA35, NAALADL1, NACC2, NAF1, NAIF1, NANP, NARS1, NAT14, NAT9, NAXE, NBAS, NBL1, NCAPD2, NCAPG, NCK2, NCKAP5L, NCLN, NCOA2, NCOA5, NDC80, NDUFA12, NDUFA13, NDUFA8, NDUFAF2, NDUFAF6, NDUFAF8, NDUFB1, NDUFB3, NDUFB4, NDUFS1, NDUFS5, NEIL1, NEK11, NEK2, NEK6, NELFA, NENF, NET1, NETO1, NEURL3, NEUROG2, NFIL3, NFX1, NFYB, NGLY1, NID1, NINJ1, NIPA2, NKAP, NKTR, NLRC3, NME1, NME3, NME9, NNT, NOD2, NOL7, NOP10, NOP53, NOP9, NOPCHAP1, NOTCH1, NPHP4, NPM3, NPRL3, NR1H2, NRAS, NSMCE1, NT5E, NTAQ1, NTRK2, NUCLEOLIN, NUDCD2, NUDT1, NUDT15, NUDT2, NUDT22, NUDT7, NUDT9, NUF2, NUFIP2, NUMB, NUP155, NUP58, NUP98, NUS1, NXF1, OAS1, OAS2, OAS3, OCRL, OGDHL, OGT, OPA3, ORC5, ORMDL2, OSBPL3, OSBPL7, OTUB1, OTUD1, OTUD3, OTUD6B, OVGP1, OXER1, OXSM, P3H1, PABPC1L, PABPC3, PAF1, PAFAH1B3, PAICS, PAIP2, PAK1IP1, PAK2, PANK1, PAQR6, PARD3, PARL, PARP14, PARP2, PARP3, PARPBP, PARS2, PARVB, PBRM1, PCED1A, PCIF1, PCLAF, PCMT1, PCMTD1, PCYOX1L, PDCD2L, PDE4B, PDE8A, PDGFB, PDIA4, PDLIM1, PDLIM5, PDP1, PDSS1, PEPD, PER1, PEX14, PFKL, PGLS, PGPEP1, PHACTR4, PHB1, PHB2, PHF14, PHF23, PHF6, PHIP, PHLPP1, PI4K2A, PIDD1, PIF1, PIGF, PIGK, PIGN, PIGQ, PIGV, PIH1D1, PIK3R1, PIK3R5, PIM1, PIM2, PIN4, PITPNC1, PKIG, PLA1A, PLA2G6, PLAAT4, PLAGL1, PLCD3, PLCG2, PLD1, PLEC, PLEK, PLEKHB2, PLEKHG2, PLEKHG7, PLEKHH3, PLEKHM2, PLIN2, PLK1, PLSCR1, PLXNB2, PMAIP1, PNPLA7, POFUT2, POLA2, POLB, POLD1, POLD2, POLD4, POLE2, POLH, POLR1F, POLR2I, POLR3E, POLR3GL, POLR3K, POMT1, POP4, POP5, POP7, POU2F2, PPARD, PPFIA4, PPFIBP2, PPIA, PPIH, PPM1B, PPM1F, PPM1G, PPP1R15B, PPP1R26, PPP1R3E, PPP2CA, PPP2CB, PPP3CA, PPP4R1, PPP6C, PPT1, PRDM1, PRDX5, PRDX6, PRG4, PRICKLE3, PRMT3, PRMT6, PRNP, PROCA1, PRP4K, PRPF18, PRPF19, PRPF38A, PRPF38B, PRPF40B, PRPS2, PRPSAP1, PRR11, PRR7, PRRG4, PRXL2C, PSD4, PSMA2, PSMB2, PSMB4, PSMC4, PSMC5, PSME4, PSMG4, PSPC1, PSRC1, PTAFR, PTCD2, PTGES2, PTK2B, PTOV1, PTPN2, PTPN6, PTRH2, PURA, PURB, PUS1, PUSL1, PWWP2A, PWWP2B, PYROXD1, QKI, QPRT, QSOX2, RAB11FIP2, RAB11FIP4, RAB12, RAB20, RAB21, RAB24, RAB30, RAB33A, RAB9A, RAB9B, RAD23A, RAD51, RAI1, RALGAPA2, RALGPS1, RALGPS2, RAN, RANBP2, RAP2A, RAP2C, RAPGEF2, RAPGEF5, RARA, RARS1, RB1, RBBP5, RBBP6, RBBP8, RBCK1, RBL2, RBM14, RBM18, RBM28, RBM4, RCBTB1, RCCD1, RDH10, RDH14, RELCH, RENBP, RERE, RETREG3, REXO1, REXO2, RFC3, RFC4, RFESD, RFK, RFNG, RFX2, RFXANK, RGCC, RGS10, RGS19, RHBDF2, RHOB, RHOBTB2, RHOC, RHOQ, RHPN1, RHPN2, RIC1, RIC8B, RIMS3, RIOK1, RIOK3, RIOX2, RIPOR1, RIPPLY3, RMC1, RMI1, RNASEH2B, RNASEL, RNASET2, RNF122, RNF135, RNF169, RNF187, RNF213, RNF220, RNF38, RNF44, RNF6, RNLS, RNPC3, RO60, ROGDI, RP9, RPAIN, RPL21, RPL27A, RPL29, RPL34, RPL37, RPL37A, RPL41, RPL5, RPL6, RPL7A, RPP25L, RPP38, RPS11, RPS13, RPS24, RPS6KA2, RPS6KA3, RPS6KB2, RPS6KC1, RPS8, RPSA, RRAGA, RRAS, RRP36, RSAD2, RSPH9, RTKN, RTL10, RTL8A, RTN2, RTN3, RUBCN, RUBCNL, RUNX1, RUNX3, RYBP, RYK, S100A4, S100A6, SAA1, SAC3D1, SACK1D, SAMD10, SAMD11, SAMD4B, SAMD9, SAMD9L, SAP30L, SASH1, SASS6, SCAMP4, SCARB1, SCIMP, SCML1, SDHAF1, SDHAF2, SDHAF3, SEC14L1, SEC24A, SEC31B, SEC63, SEH1L, SELENOF, SELENOO, SEM1, SEMA4C, SEMA7A, SENP7, SENP8, SEPSECS, SEPTIN8, SERF2, SERINC1, SERINC2, SERPINI1, SETBP1, SETDB1, SETDB2, SF3B1, SFI1, SGMS1, SGMS2, SGPP2, SH2B1, SH2D5, SH3BP1, SH3GL1, SH3PXD2A, SH3RF3, SH3YL1, SHANK2, SHFL, SHMT1, SIDT1, SIDT2, SIN3B, SIVA1, SKIC8, SLAMF1, SLAMF7, SLC10A7, SLC12A2, SLC12A6, SLC16A13, SLC16A3, SLC16A5, SLC25A1, SLC25A10, SLC25A11, SLC25A16, SLC25A17, SLC25A22, SLC25A28, SLC25A39, SLC25A4, SLC26A2, SLC26A6, SLC27A1, SLC27A5, SLC2A6, SLC35E4, SLC37A1, SLC38A2, SLC39A3, SLC41A3, SLC44A2, SLC45A3, SLC46A3, SLC49A4, SLC50A1, SLC5A3, SLC68A1, SLCO5A1, SLK, SLTM, SLX4, SMAD7, SMAD9, SMAP1, SMARCA4, SMC2, SMCO4, SMIM12, SMIM13, SMIM19, SNAI3, SNAP29, SNAPC4, SNAPC5, SNAPIN, SNF8, SNIP1, SNN, SNRNP25, SNRNP35, SNRPA, SNRPD1, SNRPD2, SNU13, SNX10, SNX11, SNX17, SNX2, SNX24, SNX4, SOCS4, SOCS5, SON, SORBS3, SORL1, SOX9, SP140, SPAG1, SPATA13, SPATA2, SPATS2L, SPCS3, SPDYA, SPG7, SPIN3, SPINT1, SPRY1, SPRY2, SPRY4, SPTSSA, SREBF2, SREK1, SRFBP1, SRR, SRSF3, SRSF5, SRSF7, SS18, SSH1, SSR1, SSR2, SSRP1, ST3GAL1, ST3GAL2, ST6GAL1, ST7, ST8SIA4, ST8SIA5, STAMBPL1, STAP1, STARD13, STAT1, STAT2, STEAP3, STIM1, STK10, STK16, STK36, STMN1, STOML2, STRN, STX16, STX1A, STX2, STX3, STXBP2, STXBP5, SUCLA2, SUCLG1, SUGP2, SUN1, SUPT4H1, SURF2, SURF6, SWI5, SWT1, SYBU, SYNM, SYPL1, TADA3, TAF1A, TAF5, TAOK3, TAPT1, TATDN3, TAX1BP3, TBC1D10C, TBC1D17, TBC1D22B, TBC1D9, TBX19, TCIRG1, TCTA, TCTN3, TDP2, TEFM, TESK2, TEX30, TEX9, TFAP4, TFB1M, TFB2M, TFEB, TGFB1I1, TGFBR3, TGFBRAP1, TGS1, THAP1, THEM6, THOC1, THRAP3, THSD1, THUMPD2, THYN1, TIA1, TIAL1, TICAM1, TICRR, TIGAR, TIMELESS, TIMM10, TIMM21, TIMM8B, TIPIN, TJAP1, TJP2, TKFC, TLCD1, TLR1, TM7SF2, TM9SF2, TM9SF3, TMA16, TMCC3, TMED7, TMED8, TMEM117, TMEM123, TMEM126B, TMEM134, TMEM138, TMEM140, TMEM141, TMEM143, TMEM150A, TMEM167A, TMEM177, TMEM181, TMEM184C, TMEM186, TMEM209, TMEM219, TMEM268, TMEM38A, TMEM39A, TMEM43, TMEM64, TMEM68, TMEM80, TMEM81, TMEM86B, TMEM8B, TMEM91, TMOD1, TMUB2, TMX4, TNFAIP8, TNFRSF11A, TNFRSF13B, TNFRSF17, TNFRSF9, TNFSF10, TNFSF12, TNFSF13B, TNIK, TNK2, TOP1, TOP6BL, TOR1AIP2, TP53I3, TPD52, TPMT, TPRKB, TPST1, TPT1, TRAF5, TRAK1, TRAM2, TRANK1, TRAPPC2L, TRAPPC6A, TRAPPC8, TRDMT1, TRERF1, TRIAP1, TRIM13, TRIM21, TRIM22, TRIM33, TRIM38, TRIM44, TRIM46, TRIM56, TRIM65, TRIO, TRIP13, TRIP4, TRIP6, TRIR, TRMT1, TRMT5, TRNT1, TRPS1, TRPV2, TRUB1, TSC22D2, TSC22D3, TSEN15, TSNAX, TSPAN33, TSPAN4, TSPO, TSPYL5, TSSC4, TSTD1, TTC1, TTC7A, TTC9, TTK, TTYH3, TUBB4B, TUBG1, TUG1, TULP4, TUT7, TXN2, TXNDC12, TXNDC17, TXNDC5, TXNDC9, TYK2, TYSND1, UAP1L1, UBA1, UBA52, UBA7, UBALD1, UBAP1, UBE2D2, UBE2D4, UBE2E1, UBE2E2, UBE2J1, UBE2K, UBE2L6, UBE2T, UBE3D, UBIAD1, UBL7, UBN1, UBN2, UBQLN1, UBXN1, UBXN4, UCHL5, UCN, UGP2, UHMK1, UNC119B, UNC13D, UNK, UPF1, UQCR10, UQCRB, USF2, USP14, USP16, USP22, USP25, USP38, USP6NL, UTP11, UTP3, UTRN, UVSSA, UXT, VAMP1, VAMP5, VBP1, VCPIP1, VIM, VNN2, VPS13C, VPS25, VPS36, VPS41, VPS4B, VPS54, VSTM4, VTA1, VWCE, WASHC2C, WASHC4, WBP1L, WDR13, WDR18, WDR24, WDR4, WDR44, WDR45B, WDR59, WDR73, WDR97, WIPF1, WNT10A, WRN, WSB1, XAF1, XPO4, XPR1, XRCC5, XRN1, XYLB, XYLT1, YAE1, YIPF5, YJU2B, YLPM1, YME1L1, YPEL3, YRDC, YWHAG, YWHAZ, ZBED4, ZBED5, ZBED8, ZBTB33, ZBTB34, ZBTB38, ZBTB39, ZBTB41, ZBTB42, ZBTB45, ZBTB5, ZC3H12A, ZC3H12B, ZC3H12D, ZC3H18, ZC3HAV1L, ZC3HC1, ZCCHC17, ZCCHC18, ZCWPW2, ZDHHC13, ZDHHC2, ZDHHC8, ZFAND3, ZFAT, ZFP3, ZHX2, ZMAT3, ZMAT5, ZMIZ2, ZMPSTE24, ZMYND11, ZNF101, ZNF106, ZNF134, ZNF181, ZNF214, ZNF215, ZNF22, ZNF225, ZNF232, ZNF239, ZNF256, ZNF266, ZNF280C, ZNF280D, ZNF283, ZNF292, ZNF30, ZNF316, ZNF32, ZNF333, ZNF350, ZNF354C, ZNF404, ZNF407, ZNF41, ZNF418, ZNF432, ZNF441, ZNF444, ZNF446, ZNF507, ZNF524, ZNF543, ZNF57, ZNF579, ZNF580, ZNF581, ZNF585A, ZNF597, ZNF598, ZNF606, ZNF616, ZNF629, ZNF646, ZNF687, ZNF692, ZNF699, ZNF700, ZNF74, ZNF740, ZNF75A, ZNF75D, ZNF772, ZNF789, ZNF792, ZNF800, ZNF827, ZNF830, ZNF831, ZNF878, ZSCAN16, ZSCAN21, ZSWIM8, ZW10, ZWILCH, ZWINT, ZXDA
Column: 41467_2019_13762_MOESM14_ESM.xlsx-Supplementary_Data_11-Unnamed_1; 41467_2019_13762_MOESM12_ESM.xlsx-Supplementary_Data_9-Unnamed_1
Caption: variance explained by the main effects of the interaction gene (Fig. 7; Supplementary Data **11**)  Supplementary Data 11

Genes (56): ACCS, ADAM15, AEBP1, ANKLE1, BLK, C11orf21, C20orf204, CCDC126, CEP19, CHI3L2, CHURC1, CSTB, CYP4V2, DNAAF19, DPYSL4, ERAP2, F13A1, FAM167A, FAM53A, FUT4, GNA12, GSTM1, IL19, INSL3, LDHC, LIAT1, METTL27, MXRA7, NMNAT3, NR2F6, NUDT2, OGDHL, OXTR, PARD6G, PEX6, PKHD1L1, PRPF6, RBMS2, SERPINB10, SIRAL2, SLFN5, SPRYD4, SYNGR1, SYNGR3, TEF, TIMM10, TLE6, TRIM47, TRIT1, TYW2, UGT2B17, ULK4, VLDLR, VSIR, WDR97, ZC2HC1A
Column: 41467_2019_13762_MOESM14_ESM.xlsx-Supplementary_Data_11-Unnamed_2; 41467_2019_13762_MOESM12_ESM.xlsx-Supplementary_Data_9-Unnamed_2
Caption: variance explained by the main effects of the interaction gene (Fig. 7; Supplementary Data **11**)  Supplementary Data 11

Genes (1506): ABCA6, ABHD14B, ABHD15, ABHD17B, ABI2, ABI3, ABTB2, ACAD11, ACAD9, ACADSB, ACD, ACKR3, ACOT2, ACTR1B, ADARB2, ADAT2, ADGRE5, ADGRG5, ADK, ADM5, ADPRM, ADPRS, AEBP1, AFF1, AGMAT, AGPS, AGRN, AHCYL1, AIM2, AIMP2, AKAP1, AKAP13, AKAP7, AKAP8, AKR1A1, AKR7A2, ALDH2, ALKBH7, ALMS1, ALS2, ANAPC16, ANAPC4, ANGEL1, ANGPTL6, ANKRD10, ANKRD17, ANKRD29, ANKZF1, ANXA2R, ANXA4, AP1M1, AP1S1, AP4B1, APEX2, APOL2, APTX, AQP9, ARAP1, ARHGAP17, ARHGAP31, ARHGAP33, ARHGAP9, ARHGDIB, ARHGEF17, ARHGEF6, ARHGEF7, ARL2, ARL5B, ARRB1, ARRDC1, ARRDC2, ARV1, ASAH1, ASF1A, ASPHD2, ASPM, ATAD2, ATF3, ATG14, ATG16L2, ATG4A, ATG9A, ATMIN, ATOSA, ATOX1, ATP10D, ATP11C, ATP1B1, ATP5F1E, ATP5IF1, ATP5MG, ATP5MJ, ATP5PF, ATP6V0A1, ATP6V1C1, ATPAF1, ATPSCKMT, ATR, AUP1, AURKA, AZIN1, B3GALT6, B4GAT1, BANP, BCAR1, BCAT1, BCCIP, BCO1, BEND4, BEST1, BET1, BHLHE22, BLCAP, BLK, BLOC1S6, BLVRB, BMAL2, BMS1, BORCS6, BPNT1, BPNT2, BPTF, BRD3OS, BRIX1, BTBD2, BTBD3, BTN3A3, BYSL, C11orf68, C12orf57, C12orf60, C19orf44, C19orf53, C1GALT1C1, C1QBP, C1orf174, C1orf35, C2orf69, C2orf92, C3orf18, CA2, CAB39, CACNB3, CAD, CALCOCO1, CALCOCO2, CAMK2D, CAMK2G, CAMKK2, CAPN2, CARD14, CARMIL1, CBFA2T2, CBX5, CBX7, CCDC107, CCDC14, CCDC142, CCDC167, CCDC24, CCDC28B, CCDC85B, CCDC88B, CCDC88C, CCNA2, CCND1, CCND3, CCNI2, CCNL1, CCR7, CCT4, CCT5, CD164, CD244, CD274, CD300A, CD37, CD38, CD40, CD52, CD79B, CD82, CD83, CD96, CDC16, CDC25B, CDC25C, CDC42BPA, CDC42EP2, CDC42EP4, CDC42SE2, CDC50A, CDC6, CDCA3, CDCA5, CDK10, CDK13, CDK17, CDK2, CDK5R1, CDKN2C, CDKN2D, CDKN3, CDT1, CEMIP2, CENPP, CENPQ, CENPV, CENPW, CENPX, CEP135, CEP55, CERT1, CFAP68, CFAP73, CHAC2, CHD1, CHD6, CHL1, CHLSN, CHMP2A, CHMP4B, CHSY1, CIAO2A, CISH, CKAP2, CKLF, CLCN7, CLDN20, CLK4, CLSTN1, CLTB, CLYBL, CMPK2, CNKSR3, CNN3, CNNM4, CNST, COA3, COA7, COG2, COG7, COLQ, COMMD1, COMMD10, COMMD4, COMMD8, COPG1, COPRS, COQ3, COQ8B, CORO1B, CORO6, COX14, COX20, COX6B1, CPSF1, CPXM1, CRB3, CRIM1, CSE1L, CSNK1E, CSNK2A3, CSRNP1, CSTF2, CTC1, CTIF, CTR9, CTTN, CUEDC2, CUL4A, CWC22, CXorf38, CYB5R3, CYBC1, CYP2R1, CYP2U1, CYRIB, CYS1, CZIB, DAZAP2, DBF4, DBNDD1, DBNL, DCLRE1B, DCTN1, DDB2, DDHD2, DDI2, DDX17, DDX28, DDX60, DDX60L, DELE1, DENND1B, DEPDC1B, DESI2, DFFA, DGKE, DHRS12, DHRS7B, DHX29, DHX34, DHX57, DHX58, DIAPH3, DLAT, DLGAP5, DMAC1, DMPK, DNAH1, DNAJB5, DNAJC15, DNAJC18, DNAJC2, DOCK11, DPAGT1, DPM1, DPM3, DR1, DRC4, DTX3, DUSP10, DUT, DYNC1LI2, DYNC2I1, DZANK1, E2F2, E4F1, EAF2, EBF1, EBI3, EBP, ECHDC1, ECI2, EDRF1, EIF1AX, EIF2AK1, EIF2AK2, EIF2B3, EIF2S2, EIF3J, EIF3M, EIF4G1, EIF5, EIF5B, ELF1, ELF4, ELP6, EMC2, EMC8, EMG1, EMID1, EMILIN2, EML2, ENDOD1, ENDOG, ENO3, EPB41, EPB41L5, EPDR1, EPSTI1, ERAL1, ERCC5, ERCC6L, ERI3, ERLEC1, ERO1B, ESAM, ESCO1, ESCO2, ETFB, ETV3, ETV4, EVI2A, EXOC8, EXOSC2, EXOSC3, EZH1, EZH2, F12, F13A1, F2RL3, FAABTP, FAAP20, FAF2, FAM107B, FAM114A2, FAM174B, FAM199X, FAM217B, FAM221A, FANCE, FANCG, FARS2, FASTKD2, FBL, FBLN5, FBN1, FBXO11, FBXO5, FBXW7, FBXW9, FCHO1, FCRLB, FEM1C, FGD2, FGD3, FGF11, FGFR4, FGL2, FHIP2B, FIG4, FIP1L1, FKBP3, FKBP4, FLI1, FLNA, FOXK1, FOXK2, FOXRED2, FSAF1, FSCN1, FTSJ1, FUNDC1, FUOM, FUT4, FXN, FXYD2, FZD1, FZD5, GADD45B, GALK1, GALK2, GAPT, GAR1, GATA3, GATAD2A, GATB, GBP1, GBP3, GCC1, GCHFR, GCNT1, GDI1, GEMIN6, GFPT1, GGA1, GGCX, GGH, GHITM, GIMAP1, GLDC, GLRX3, GMFG, GMNN, GMPR, GMPR2, GNA15, GNAI3, GNAL, GNPNAT1, GOLGA1, GOLT1B, GOPC, GP1BA, GPATCH8, GPBP1, GPI, GPN2, GPR108, GPR155, GPR180, GPR68, GRAMD1A, GRIPAP1, GRN, GSAP, GSN, GSPT2, GSS, GSTP1, GSTZ1, GTF2F2, GUCY1B1, H1-2, H2AZ2, HAAO, HBEGF, HDAC1, HDDC2, HDDC3, HEATR3, HELZ2, HENMT1, HERC6, HERPUD1, HERPUD2, HES1, HES6, HEXB, HEXIM2, HEY1, HGS, HIGD2A, HINFP, HIVEP1, HJURP, HMCES, HMGB1, HMMR, HNRNPC, HNRNPF, HNRNPH1, HNRNPUL2, HOOK1, HOXB2, HPCAL1, HPS1, HS1BP3, HSD11B1L, HSD17B10, HSD17B14, HSD17B4, HSH2D, HSPH1, HTATSF1, HUWE1, HYLS1, IDH2, IDH3B, IER5, IFFO2, IFI44, IFI44L, IFIH1, IFIT2, IFIT3, IFIT5, IFT20, IGHMBP2, IGIP, IKZF1, IKZF3, IL10RA, IL10RB, IL15, IL15RA, IL1RAP, IL2RB, ILRUN, IMP4, INKA2, INPP5A, INPP5B, INPP5E, INTS13, IQCC, IQCK, IQUB, IRAK2, IRF2BPL, IRS1, ISOC1, ISYNA1, ITGAE, ITGAL, ITM2A, ITPR2, ITPRID2, ITPRIP, IZUMO4, JDP2, JMJD7-PLA2G4B, JMY, KAT2A, KAT6A, KAT6B, KAT8, KCNIP4, KCNN4, KCTD5, KDM4B, KDM6B, KDSR, KIAA1217, KIF11, KIF18A, KIF18B, KIF2C, KIF5B, KLF10, KLF6, KLHDC3, KLHL17, KMT2C, KRCC1, KYAT1, KYAT3, KYNU, LAMP2, LAMTOR1, LAMTOR2, LAMTOR3, LAMTOR4, LAPTM5, LAT2, LAX1, LCLAT1, LETMD1, LGALSL, LIG3, LITAF, LMTK3, LNPEP, LNX2, LONP1, LPAR2, LRCH1, LRFN1, LRP2BP, LRRC20, LRRC40, LRRC75B, LRRC8A, LRSAM1, LSM10, LSM3, LSM4, LSM5, LSM6, LSM8, LTN1, LY86, LYAR, LYPD5, LYRM4, LYRM7, LYSMD2, MACO1, MAD1L1, MADD, MALT1, MAN1A1, MAP1S, MAP2K2, MAP3K1, MAP3K13, MAP3K2, MAP3K20, MARCHF9, MARCKSL1, MARK3, MAST3, MAVS, MBLAC1, MBNL2, MBTPS2, MCM4, MCM7, MCMBP, MCOLN1, MCTP2, MCU, MDFIC, MDGA1, MEA1, MECR, MED21, MED7, MEF2A, MEGF8, MEGF9, METTL13, METTL4, MFAP1, MFHAS1, MFN2, MFSD8, MGAT3, MICAL1, MID1IP1, MIF4GD, MINAR1, MIPEP, MIS18A, MKNK2, MLF2, MLX, MMAB, MMD, MMGT1, MMP15, MND1, MNX1, MOB2, MOB3A, MORF4L1, MPHOSPH10, MRFAP1L1, MRFAP1L2, MRM2, MRM3, MRPL11, MRPL13, MRPL14, MRPL15, MRPL16, MRPL17, MRPL20, MRPL21, MRPL24, MRPL3, MRPL34, MRPL35, MRPL40, MRPL46, MRPL58, MRPS12, MRPS15, MRPS2, MRPS31, MRPS34, MRPS6, MRPS9, MSI2, MSMO1, MSRB1, MSS51, MSX1, MTA2, MTCH2, MTF1, MTIF2, MTLN, MTTP, MVP, MYH9, MYO18A, MYO6, MYO9A, N4BP2L1, NAA10, NAA35, NAALADL1, NACC2, NAF1, NAIF1, NANP, NARS1, NAT14, NAT9, NAXE, NBAS, NCAPD2, NCAPG, NCKAP5L, NCLN, NCOA2, NCOA5, NDC80, NDUFA12, NDUFA13, NDUFA8, NDUFAF2, NDUFAF6, NDUFAF8, NDUFB1, NDUFB3, NDUFS1, NDUFS5, NEIL1, NEK11, NEK2, NENF, NET1, NEURL3, NEUROG2, NFX1, NFYB, NID1, NINJ1, NIPA2, NKTR, NLRC3, NME3, NME9, NOD2, NOL7, NOP10, NOP53, NOP9, NOPCHAP1, NOTCH1, NPHP4, NPM3, NPRL3, NR1H2, NRAS, NSMCE1, NT5E, NTAQ1, NUCLEOLIN, NUDCD2, NUDT1, NUDT15, NUDT2, NUDT22, NUDT7, NUDT9, NUFIP2, NUMB, NUP58, NUP98, NUS1, OAS2, OGDHL, OPA3, ORMDL2, OSBPL3, OSBPL7, OTUD1, OTUD3, OVGP1, OXER1, OXSM, P3H1, PABPC1L, PABPC3, PAF1, PAFAH1B3, PAICS, PAIP2, PAK1IP1, PARD3, PARL, PARP14, PARP2, PARP3, PARPBP, PARS2, PARVB, PBRM1, PCED1A, PCLAF, PCMT1, PCMTD1, PCYOX1L, PDCD2L, PDE4B, PDIA4, PDLIM1, PDP1, PDSS1, PEPD, PER1, PEX14, PGLS, PGPEP1, PHACTR4, PHB1, PHB2, PHF14, PHF23, PHF6, PHIP, PHLPP1, PI4K2A, PIGN, PIGQ, PIGV, PIH1D1, PIK3R1, PIK3R5, PIM1, PIM2, PITPNC1, PLA1A, PLAAT4, PLAGL1, PLCD3, PLCG2, PLD1, PLEK, PLEKHB2, PLEKHG2, PLEKHG7, PLEKHH3, PLEKHM2, PLIN2, PLK1, PLSCR1, PLXNB2, PMAIP1, PNPLA7, POFUT2, POLA2, POLB, POLD1, POLD2, POLD4, POLE2, POLH, POLR1F, POLR2I, POLR3E, POLR3GL, POLR3K, POMT1, POP4, POP5, POP7, POU2F2, PPFIBP2, PPIA, PPIH, PPM1B, PPM1F, PPP1R15B, PPP1R26, PPP1R3E, PPP2CA, PPP3CA, PPP6C, PPT1, PRDM1, PRDX5, PRDX6, PRICKLE3, PRMT3, PRMT6, PROCA1, PRPF18, PRPF19, PRPF38A, PRPF38B, PRPSAP1, PRR11, PRR7, PRRG4, PRXL2C, PSD4, PSMA2, PSMB2, PSMB4, PSMC5, PSME4, PSPC1, PSRC1, PTAFR, PTGES2, PTK2B, PTOV1, PTPN2, PTPN6, PTRH2, PURB, PUS1, PUSL1, PWWP2A, PWWP2B, PWWP3A, PYROXD1, QPRT, QSOX2, RAB11FIP2, RAB11FIP4, RAB12, RAB20, RAB24, RAB30, RAB33A, RAB9A, RAB9B, RAD23A, RAI1, RALGAPA2, RALGPS1, RAN, RANBP2, RAP2A, RAPGEF2, RAPGEF5, RARS1, RB1, RBBP5, RBBP8, RBL2, RBM14, RBM18, RCBTB1, RCCD1, RDH10, RDH14, RELCH, RENBP, RERE, RETREG3, REXO2, RFC3, RFC4, RFESD, RFX2, RFXANK, RGCC, RGS10, RGS19, RHBDF2, RHOB, RHOBTB2, RHOC, RHOQ, RHPN1, RHPN2, RIC1, RIC8B, RIMS3, RIOK1, RIOK3, RIPOR1, RIPPLY3, RMC1, RMI1, RNASEH2B, RNASET2, RNF122, RNF135, RNF169, RNF187, RNF220, RNF38, RNF44, RNF6, RNLS, RNPC3, RO60, ROGDI, RP9, RPAIN, RPL21, RPL27A, RPL29, RPL34, RPL37, RPL37A, RPL41, RPL5, RPL6, RPP25L, RPP38, RPS11, RPS13, RPS24, RPS6KB2, RPS6KC1, RPS8, RPSA, RRAGA, RRAS, RRP36, RSAD2, RTL10, RTN2, RTN3, RUBCN, RUBCNL, RUNX1, RUNX3, RYBP, S100A4, S100A6, SAC3D1, SACK1D, SAMD10, SAMD4B, SAMD9, SAMD9L, SASS6, SCAMP4, SCARB1, SCIMP, SCML1, SDHAF2, SEC24A, SEC63, SEH1L, SELENOF, SELENOO, SEMA4C, SEMA7A, SENP8, SEPSECS, SEPTIN8, SERINC1, SERINC2, SERPINI1, SETDB1, SETDB2, SFI1, SGMS2, SGPP2, SH2B1, SH2D5, SH3BP1, SH3GL1, SH3PXD2A, SH3YL1, SHFL, SHMT1, SIDT1, SIDT2, SIN3B, SIVA1, SKIC8, SLAMF1, SLAMF7, SLC12A2, SLC16A13, SLC16A3, SLC16A5, SLC25A1, SLC25A10, SLC25A11, SLC25A17, SLC25A22, SLC25A28, SLC25A39, SLC25A4, SLC26A2, SLC26A6, SLC27A1, SLC27A5, SLC2A6, SLC35E4, SLC37A1, SLC38A2, SLC39A3, SLC41A3, SLC44A2, SLC45A3, SLC46A3, SLC49A4, SLC5A3, SLC68A1, SLCO5A1, SLK, SLX4, SMAD7, SMAD9, SMAP1, SMARCA4, SMC2, SMCO4, SMIM12, SMIM13, SMIM19, SNAI3, SNAP29, SNAPC4, SNAPC5, SNAPIN, SNF8, SNIP1, SNN, SNRPA, SNRPD1, SNRPD2, SNX10, SNX11, SNX17, SNX2, SNX24, SNX4, SON, SORBS3, SORL1, SOX9, SP140, SPAG1, SPATA13, SPATA2, SPATS2L, SPCS3, SPDYA, SPG7, SPIN3, SPRY1, SPRY2, SPRY4, SPTSSA, SREBF2, SRFBP1, SRSF5, SRSF7, SSH1, SSR1, SSRP1, ST3GAL1, ST6GAL1, ST8SIA5, STAMBPL1, STAP1, STAT2, STEAP3, STIM1, STK10, STK36, STOML2, STX1A, STX3, STXBP2, STXBP5, SUCLA2, SUCLG1, SUGP2, SUN1, SUPT4H1, SURF2, SURF6, SWI5, SWT1, SYBU, SYNM, TAF1A, TAF5, TAFAZZIN, TAOK3, TAPT1, TATDN3, TAX1BP3, TBC1D10C, TBC1D17, TBC1D22B, TBC1D9, TBX19, TCIRG1, TCTA, TCTN3, TDP2, TEFM, TESK2, TEX30, TFB1M, TFB2M, TFEB, TGFBR3, TGS1, THAP1, THEM6, THOC1, THRAP3, THUMPD2, THYN1, TIAL1, TICAM1, TICRR, TIGAR, TIMELESS, TIMM10, TIMM8B, TJAP1, TKFC, TLCD1, TM7SF2, TM9SF2, TM9SF3, TMA16, TMCC3, TMED7, TMED8, TMEM117, TMEM123, TMEM134, TMEM138, TMEM140, TMEM141, TMEM143, TMEM150A, TMEM167A, TMEM177, TMEM181, TMEM184C, TMEM186, TMEM209, TMEM219, TMEM268, TMEM38A, TMEM39A, TMEM43, TMEM64, TMEM68, TMEM80, TMEM81, TMEM86B, TMEM91, TMX4, TNFAIP8, TNFRSF11A, TNFRSF13B, TNFRSF17, TNFRSF9, TNFSF10, TNFSF12, TNFSF13B, TOP6BL, TP53I3, TPMT, TPRKB, TPST1, TPT1, TRAM2, TRANK1, TRAPPC2L, TRAPPC6A, TRAPPC8, TRDMT1, TRIAP1, TRIM13, TRIM21, TRIM22, TRIM33, TRIM38, TRIM44, TRIM46, TRIM56, TRIM65, TRIO, TRIP13, TRIP4, TRIP6, TRMT1, TRMT5, TRPS1, TRPV2, TRUB1, TSEN15, TSNAX, TSPAN33, TSPAN4, TSPO, TSPYL5, TSSC4, TTC1, TTC7A, TTC9, TTK, TTYH3, TUBB4B, TUBG1, TUG1, TUT7, TXN2, TXNDC12, TXNDC17, TXNDC5, TXNDC9, TYK2, UAP1L1, UBA52, UBA7, UBALD1, UBAP1, UBE2D2, UBE2D4, UBE2E2, UBE2J1, UBE2L6, UBE2T, UBE3D, UBIAD1, UBL7, UBQLN1, UBXN1, UBXN4, UHMK1, UNC119B, UNC13D, UPF1, UQCR10, UQCRB, USP14, USP16, USP25, USP6NL, UTP11, VAMP5, VBP1, VCPIP1, VIM, VPS13C, VPS25, VPS36, VPS41, VPS4B, VPS54, VTA1, VWCE, WASHC2C, WASHC4, WBP1L, WDR13, WDR18, WDR24, WDR4, WDR44, WDR45B, WDR59, WDR73, WDR97, WIPF1, WNT10A, WSB1, XAF1, XRCC5, XRN1, XYLB, XYLT1, YAE1, YIPF5, YJU2B, YME1L1, YPEL3, YRDC, YWHAZ, ZBED4, ZBED5, ZBED8, ZBTB33, ZBTB34, ZBTB39, ZBTB41, ZBTB42, ZBTB45, ZBTB5, ZC3H12A, ZC3H12B, ZC3H12D, ZC3H18, ZC3HAV1L, ZC3HC1, ZCCHC17, ZCCHC18, ZCWPW2, ZDHHC13, ZDHHC2, ZDHHC8, ZFAND3, ZFP3, ZMAT5, ZMPSTE24, ZNF101, ZNF106, ZNF181, ZNF214, ZNF215, ZNF22, ZNF225, ZNF232, ZNF256, ZNF266, ZNF280C, ZNF280D, ZNF283, ZNF292, ZNF30, ZNF32, ZNF333, ZNF350, ZNF354C, ZNF407, ZNF418, ZNF441, ZNF444, ZNF446, ZNF507, ZNF524, ZNF543, ZNF57, ZNF579, ZNF581, ZNF597, ZNF598, ZNF606, ZNF616, ZNF629, ZNF646, ZNF687, ZNF692, ZNF699, ZNF700, ZNF740, ZNF75A, ZNF75D, ZNF772, ZNF792, ZNF800, ZNF827, ZNF830, ZNF878, ZSCAN16, ZSCAN21, ZSWIM8, ZW10, ZWILCH, ZWINT, ZXDA
Column: 41467_2019_13762_MOESM14_ESM.xlsx-Supplementary_Data_11-Unnamed_3; 41467_2019_13762_MOESM12_ESM.xlsx-Supplementary_Data_9-Unnamed_3
Caption: variance explained by the main effects of the interaction gene (Fig. 7; Supplementary Data **11**)  Supplementary Data 11

Paper: PMC6969137 (part 3 of 11)
